Gene lists read by software from the paper's tables and supplementary files (Rummagene). Names were converted to human gene symbols, whatever the organism studied; row order is not kept.

Genes (1280): GOLM1, MIF4GD, CD14, TMEM230, MCM4, TPD52L1, RHOBTB3, R3HDM2, TMSB4X, FKBP3, PLOD1, GSTP1, MIDEAS, KRT16, ANP32E, ALDH2, BTG2, H3-3A, MRPS7, ARGLU1, BHLHE40, PRR7, EIF4B, RPL10A, GDI2, CYC1, DKC1, LTBP1, SERBP1, TMEM101, SLC7A5, B2M, SSR4, COXFA4L2, CTSD, TMEM123, TRABD, CPNE1, MAGEF1, KRT8, RPL12, CCT6A, NUDT19, SPIDR, SYNCRIP, P4HA1, GPT, MPZL2, OTUB1, AQP3, TMEM106C, MKI67, CKB, HDGF, RPS10, WWP1, COL8A1, CFD, AGO2, SRM, TMEM176A, BRD3, TANK, MLX, CNN3, MMADHC, LONP1, RPL13A, DYNLRB1, PCBP1, SRSF2, PGM1, HDAC2, REXO2, COX14, PAGE5, IGFBP3, DSG3, IMP4, GNB2, ID2, UROD, TRAM1, CFL2, KMT2C, NDRG2, SRP68, MARCKSL1, TPR, UBE2L6, TSR2, MFGE8, PYGB, ECI2, EIF5A, MGMT, CDC27, NUDT14, ANAPC11, H2AJ, MZT2B, REPS2, RCAN1, CHD7, FN1, PER2, ALG3, SLC25A39, SERINC5, S100A2, CAPRIN1, CAPN2, BIK, UBE2V2, COX5B, CAV1, DESI2, LSR, TFDP1, PTTG1, FDPS, FBXL6, TCERG1, TMEM11, UBXN4, SEC13, PPP1R14B, UAP1, HSD17B14, NR4A1, RRS1, RPA3, UBE2N, SYNJ2BP, RETREG3, STUB1, FST, EIF3D, CKS1B, MBOAT2, ANXA5, DUSP4, ACTR3, PRMT2, RPL7, PDZK1, HNRNPAB, WWTR1, GLB1, STARD10, CRIP2, MAL2, CRYAB, CNP, DDAH2, KPNA2, CCDC85B, TMEM43, SPHK1, KRT5, PISD, ATP5MC2, RPS14, CAVIN1, CDC123, PTX3, NDUFS6, EEF1B2, SMIM14, MAGED1, TM4SF1, NAT1, SEC61A1, RPL27, MOXD1, GUCD1, KRT86, CPSF1, HAPLN3, CA2, CXCL2, EXOSC5, CXCL1, KRT19, ROPN1, TAF2, NT5C3A, IER5, ATP5IF1, BNIP3, MRPL15, EIF3B, COL2A1, PFN2, AKT1, FAM3B, BCAP31, ASPH, SFRP1, SLC39A4, DUSP23, CCT5, PSMB4, RPL18, RBBP7, MYADM, DENND1B, DNAJC7, SCRG1, NOP53, NDUFS7, UQCRC1, SMIM19, PFN1, FRS2, AREG, RND3, KDELR1, SPOP, HMG20B, SERINC1, OSTC, PEBP1, CYBC1, SEC31A, MYC, RPL28, ATF4, TALDO1, CSTB, MRPS25, CNTD1, TFF1, GLG1, HSPD1, AZIN1, PPT1, ECSIT, PRPF6, TRIB1, GALE, LAPTM4A, CENPX, AP1G2, TSPO, PDXK, MLST8, CA8, CAPG, SOX9, DCTD, RPS4X, RPS3, RPL27A, LARGE1, GDF15, NNMT, NOC2L, PDK2, RALBP1, A2M, SND1, CHI3L1, VPS29, PPM1K, CAV2, MRPL27, GNAI3, KLK6, SLC33A2, ST6GALNAC2, IDH2, SQLE, GADD45B, FZD9, MYCBP, GPX4, NFIX, STK25, ARL4D, HP1BP3, ILF2, OAT, LRP10, LMF2, PSMA3, SERPINE2, SPON2, ATP5F1D, SCGB1D2, PLCE1, ST3GAL1, BAMBI, UBE2E1, ELOVL5, CALD1, CNN2, CCND1, BAIAP2, AURKAIP1, NXT1, KARS1, KDM5B, RTN1, KRT81, CLDN3, PDCD5, ANGPTL4, ANKRD37, DNAJC22, SCRN2, HSPA5, HNRNPU, COASY, KDELR3, TLE5, ARL6IP1, PSMC6, EFHD1, MGST3, BSPRY, YIPF3, ACOT4, GTPBP4, COL11A2, RELL1, TCN1, CRACR2B, S100P, GPAA1, ZFP36L1, UFD1, EDF1, ECM1, CHRAC1, RAB25, RAD21, PTP4A2, PHGDH, GART, KLF6, CYP24A1, CDKN2A, COPRS, PSMD2, TPM2, LDHB, PFKP, RANBP1, GGH, MT-ND1, RB1CC1, CEBPB, ATP5MC1, KLK10, RASSF1, PRNP, CTNNB1, QPRT, SF3B3, NFKBIZ, CXCR4, CAVIN3, CGREF1, PSAT1, TUBA4A, RPS25, MAFB, DEGS2, HMGB1, PTBP1, POLR2L, ALDH9A1, VPS35, CCND3, FUCA2, PERP, RPL18A, XRN2, PRSS8, EPPK1, EIF4EBP1, THRSP, DNPH1, PLS3, MT-ATP6, MGP, LYPLA1, S100A10, IFI27, PABPC1, RERG, PLEKHB2, FBXO32, DSG2, SNX3, RPS18, PDZK1IP1, LLGL2, SLC22A17, ERBB2, ARPC5L, THSD4, TSN, MPC2, KLHDC2, RAMP1, NF2, RAD51C, NDUFB10, SELENOW, RPL31, RBM3, POLG2, PMF1, RPS11, SLC35F2, RPS6, ITM2C, RPP25, MRPL10, BLVRA, INTS1, TIMP4, PRDX4, TMBIM4, AGPAT2, HLA-C, ANPEP, EXOSC3, CANX, CYRIB, EYA3, ADAMTS1, RPN2, GSS, HIGD1A, TFF3, LTAP1, CARS2, SNRPN, STS, FMOD, STMN1, MCRS1, SNCA, CALCOCO2, VWA1, SLC75A1, PAM, RBM8A, NICOL1, RANGAP1, TMEM79, MUC1, CSTPP1, IFRD1, TXN, MLXIP, RPL26, RPL10, IQCE, TIMP3, HLA-A, ITGB8, PLIN2, ARL4A, PLAU, LAD1, PDIA6, TES, YBX3, JUN, BPNT2, MDM4, AMZ2, DDR2, SERPINB5, MT-ATP8, ARL6IP5, THBS3, CRYBG1, ACAA2, DDX5, ANKRD10, PGLYRP2, SSU72, H3-3B, COMP, FHL2, FAM107A, PLAAT3, TAF7, ERRFI1, HSH2D, S100A11, ZNF706, SFT2D2, CRABP2, CSDE1, FAH, TPD52, TGFBI, ISG15, C12orf57, CEBPD, NIPSNAP2, ICMT, RPSA, ARL8B, DPYSL2, PREB, CLTC, LAMTOR4, C8orf82, VMP1, SUCLA2, CYP27A1, RBP7, CRAT, RECQL4, TMEM147, CD81, P3H4, LALBA, TACSTD2, IDI1, RPS24, BAG4, STARD3, NPY1R, GNAI1, TPI1, NFIC, CLIC1, MDK, ELF5, ACTA1, SF3B2, HLA-B, STARD7, MAP2K2, CD63, APRT, S100A14, MTPAP, SIGMAR1, CCN1, DDHD1, FAM177A1, TAGLN2, AGR2, TPT1, HPCAL1, SGK1, ELF3, RSU1, YME1L1, SOD2, SOX11, GNB1, DAZAP2, LETM1, MLPH, ATP1A1, COL1A2, TUSC3, NQO1, YIPF1, ARF1, DMAC1, RPL36, MFAP2, RPS7, ERGIC1, LAMC2, WDR33, SPINT1, ID4, TOMM20, ELANE, CD59, HILPDA, SIAH2, SERF2, ACTG2, TIMM9, RGS2, SCPEP1, HMGN2, ST6GALNAC4, NUPR1, MT-ND5, HES4, HDLBP, MT-CO2, IFITM1, HMGN4, ACOX2, BAZ1B, CRIP1, SLC35B1, TUBA1A, GUK1, FBXO2, VPS28, ARPC5, PSMA5, OGFOD3, METRN, COX4I1, KRT17, ATP5PD, LOX, SPDEF, NDUFAF3, SHARPIN, JUND, SLC25A3, XRCC5, EBPL, PLK1, HSPE1, APP, DRG1, CYB561, TRPS1, SERTAD1, CHI3L2, PAPSS1, GOLPH3, LEPROT, EGLN3, ORMDL3, NME1, SLPI, LGALS3, CYCS, COA3, GPRC5A, SYAP1, UBXN1, UBE2C, FCGRT, PHPT1, TKT, CYB5R2, DCXR, PIEZO1, SUPT16H, EMP1, PLP2, PITX1, EIF3E, COMMD5, CBX6, EEF2, HSP90AB1, SRSF6, RNF19A, NAPRT, HSPB1, ESR1, LRP2, MRPL58, CD82, BEX3, KAZN, RHEB, PRDX3, AIF1L, PSMB3, CXCL3, IFI35, CD164, TMEM176B, LY6K, PNRC1, VEGFA, PRSS23, BSG, CYBRD1, TMEM208, BECN1, APEX1, METTL2A, CITED4, POLDIP2, RPL7A, IGFBP2, ADAM15, HMGA1, SSX1, PPP1CB, VCP, COPS6, LGALS1, ANXA2, RPL3, RBMS1, CLDN1, ATP1B3, SERTAD3, FNTA, ACP5, SLC12A2, DLX5, RCN1, CD55, BTG3, RPL36AL, AKR7A3, ACTL8, CENPW, RCN3, IFI6, RPL24, XRCC6, KTN1, SRARP, SCP2, MORF4L1, GALM, PIMREG, PIP, IRF2BP2, FOXO3, ACTA2, RPS16, CRABP1, ZG16B, ELP2, RO60, ITPA, TUBB4B, CNOT2, PTTG1IP, CXCL13, IFITM3, UGDH, TPGS2, FSTL1, CERS4, TM9SF2, BCL3, CALU, HOMER3, REEP6, SUSD3, PSAP, F12, RAB31, COL9A2, SLC39A6, LSM12, ARF4, YWHAQ, RPS9, GAL, SSR2, GPNMB, S100A7, TSPAN6, CLDN7, ADPRS, SLC38A1, RPL35A, MSN, TMUB2, PARK7, ACTN4, ADIPOR1, NHP2, BACE2, FBLN1, ETNK2, LMNA, USP14, RPL6, CADM1, HSCB, DYNC1H1, TUBG1, MSI2, NPNT, UQCR10, TTYH1, FKBP1A, ERP29, AURKB, PNMA1, HNRNPK, TCEA1, RPS15, SLC44A2, LTBR, RUNDC1, KLK7, KCNN4, SRSF11, WDR1, ZFP36L2, CYB5R3, CHPT1, PRKDC, CDC42EP1, YTHDF3, PIGQ, TRIP6, RPL13, RPS27A, PLPP2, TMCO1, RPL32, USP1, GABRP, COL9A3, HGH1, FKBP10, BIRC2, PSMC5, COXFA4L3, CHMP2A, CST3, EIF4A3, RPS8, PSMB5, USP22, BCL11A, ATXN7L3B, ARLN, ZFTRAF1, CXADR, CCT3, UGCG, EMP3, ST13, UROS, SELENOF, SNORC, POLR2F, NHERF1, CENPF, VDAC3, GPS1, UBC, LSM7, SPTSSA, TSC22D1, RPLP1, NHERF2, CALML5, MGST1, ODC1, RARRES2, PAXX, EXOSC4, POLR1E, PTMA, ELOVL2, UNC45A, IMPA2, MYL12B, CSRP1, SERPINH1, SNX6, CLTA, TPD52L2, ACTB, EMP2, CHCHD2, PSMA6, PLAAT4, SEC63, RAB30, CPQ, CNIH1, FAM3C, BCL7C, UGT2B4, SLC25A37, UBB, VGLL1, C1GALT1, ANXA9, TOMM5, DAP, GATA3, PYURF, TSPAN1, SERPINA5, PYCR1, SON, RDH10, VGLL4, TMEM165, KLHL21, DUT, IGFBP7, RPL29, LDHA, NINJ1, HSF1, NPM1, DGAT1, TXNIP, AKR7A2, MAP4K4, MED24, MAPK1IP1L, CP, H4C3, CYP4X1, MYG1, C3, DHRS7, CUL4A, PSMD3, HMGN1, MUC5B, RPS19, MYDGF, CYP4Z1, NDUFAF8, LSM1, DSC2, TBC1D24, TIMM13, NCCRP1, MVD, PKIB, KRT7, SAT1, CHMP5, NUCB1, TUBB6, TAGLN, RNF149, ATF3, FBXW5, ASB8, SPTBN1, TTC39A, DOK7, COL6A1, AMPH, TMEM70, PHB1, STT3A, HAGH, ZFAND2A, CCT4, BLOC1S3, RPL35, TMEM219, RTCB, EFNA1, COX6A1, INTS11, PRR15L, KPNB1, CAPZA1, NSD3, G3BP1, TOB1, KLF10, EEF1A1, LASP1, PLPP5, TMEM14B, DYNC1LI2, PPIC, ELN, RPL8, BID, HMGCL, FAM120AOS, MYO6, TSPAN3, DMKN, MDFI, XBP1, CD24, MRPS30, ITM2B, CHMP1B, STAP2, SEPTIN7, GGNBP2, MARCKS, C1QBP, ACTR10, PSMD14, ACTR2, YWHAZ, PLAUR, DOK1, ANKRD11, CLU, TNFRSF12A, MAD2L1, CHEK2, SERPINI1, ACTN1, SDF4, QPCT, ARHGDIB, RPL15, GALNT6, CCDC47, ZFP36, CAST, BOP1, VAPA, GTF2I, RACK1, KLK5, UBE2S, DAD1, CREB3, HNRNPD, RPL21, BAG1, EPHB3, RPL17, KRT15, SMARCC1, RPS12, ZC3HAV1, EIF2B1, LCN2, CD44, MXRA8, COPA, SUMO3, MZB1, DEK, TM4SF18, NDRG1, C1orf198, CAMP, PDLIM5, C17orf58, PRRC2B, WBP2, EPRS1, UCHL1, CACYBP, TEX30, NUP85, DPP7, CTSA, SNF8, TRIM29, CDK2AP1, SLC50A1, MTDH, PPP1R1B, APOE, PAIP2, NES, SMS, SOCS3, ZCRB1, NFIB, PNP, BUB3, C8orf33, GSN, EIF3A, MEAF6, ANGPT1, MUCL1, SDC2, MRPL43, RRBP1, CXCL16, TMED2, ANXA1, FLNA, CISD3, NOP56, SHMT2, ROPN1B, PTPRF, GPX3, HID1, EIF4H, RPS20, BRK1, MED10, MAP4, RPL5, PPIB, RER1, MSLN, TPM1, ITGB1, CORO1B, PCNA, HNRNPC, TACO1, FABP7, FBLN5, CHP1, LY6E, UCK2, LGALS3BP, MLEC, AFF3, DUSP1, MDH2, MSMB, BTG1, VIM, NPEPPS, RHOV, MIA, SRP54, AARD, CYBA, BLVRB, TMSB10, RPS2, GFUS, BGN, RPL14, PRELP, PLEKHB1, TUBA1B, WWP2, EIF1, FXYD5, TBL1XR1, CLDN10, CDH3, ETNK1, GLRX3, NR4A2, PCSK1N, ARL1, HAPLN1, COX6C, B4GALT1, CCN2, PAFAH1B2, ERO1A, TTC3, VPS25, RPLP2, H3-5, PRKAG1, ISG20, MYL12A, ANXA3, PDIA4, PLOD2, AZGP1, YTHDF2, RAB2A, DHX8, FABP5, RAB5C, NOP16, CA12, RTRAF, RTN4, RPS5, CLTB, EAPP, TERF2IP, BEX4, DDX39A, HEBP2, PTPN11, SCGB3A1, DARS1, RNPEP, NPW, DSP, PTK2, VKORC1, MMP7, EIF4G1, MYH9, UQCRC2, ARRDC3, ENO1, MGAT1, POLR2I, TYMP, ALCAM, TUBB, TTLL12, GSTM3, TPM4, SYNGR2, SNRPB, FTL, PLEC, MT-CO3, METTL23, YBX1, HMGB2, IQGAP1, SUGT1, KRT18, PMEPA1, KRTCAP2, MIF, SNRNP25, COPB2, CD320, S100A13, COTL1, CAPS, ZNF385B, COPZ1, WDR77, HERPUD1, MRPS23, CTHRC1, NAA20, MUC2, PARD6B, CCNP, SDCBP, NT5DC3, H2AZ1, RPS17, MYO10, SYNM, PSMD7, ASS1, NDUFA11, GNAS, KRT23, IRAK1, RPS3A, CCT8, TMPRSS3, LPIN3, SDHD, HSP90B1, PSCA, RNASE1, PEG10, CISH, TACC1, IGFBP4, KIF5B, OAZ1, MIMS2, TRIM44, EIF4G2, IGF2, ATP5PB, SAP30BP, SORBS2, MIEN1, SUB1, WIPF2, PHF20L1, NFKBIA, LUC7L3, S100A4, TCTN3, TMED3, EIF3H, EFR3A, LITAF, KRT14, IFIT1, FOS, FBP1, CCDC117, TENT5A, GRN, RDX, KLF5
Column: jci-134-164227-s199.xlsx-HCI005_SS2-gene

Genes (1299): CDIPT, CENPW, NDUFV1, CHID1, MGAT1, AGR3, TPT1, STMP1, NFYC, CGRRF1, TAGLN2, GAA, OPTN, KMT2C, FAHD2A, IGF2, THBS1, RPL29, SLC41A3, CTHRC1, TALDO1, SPG7, ZC4H2, HAPLN1, TRAPPC6A, PRDX2, MPI, BSPRY, CEBPD, COMMD2, ANXA3, QPRT, CLEC11A, CLPTM1, PEBP1, TM4SF18, RPA1, HPN, TMEM129, TRMT112, RPN1, PRADC1, UQCR10, GADD45GIP1, TMEM101, SHARPIN, CD163L1, TFF3, COPS6, AKTIP, CPQ, ANXA11, CUX1, TUG1, CCNB1, GGT6, TMX4, AOPEP, OAT, MPZL3, STRAP, SGCE, SYNCRIP, CYP24A1, PRSS8, DNMT1, CPEB4, DLD, PDXK, SEC11A, HACD2, BCL3, ELP4, SEPTIN4, HBP1, COMP, HERPUD1, NUCLEOLIN, RHOV, PAN3, PDIA6, CYB5A, PMP22, HADHA, DBN1, SH3BGRL, FNTA, NOP56, TTC1, AP1B1, SLC25A37, UIMC1, C1orf210, HMG20B, CPSF1, SLC33A2, GIPC1, ETFB, MZT2B, CTSF, CYB5R1, THOC3, SLC35A4, STT3A, INTS11, H1-2, FABP5, RPL34, NT5C3B, BPNT2, HGH1, GGA1, MRPS26, MUC16, PYURF, TMED3, DTYMK, IST1, ARPC5L, IL17RA, KRT10, SLC7A8, MAGED2, PRDX3, CYBA, PGK1, SDF2L1, MAN2B2, ASPH, COA3, PLAUR, LSM12, NPC2, RIT1, STOML2, ADIPOR1, RTCB, COMMD5, TRAPPC3, BECN1, GAPDH, TRAPPC2L, TCEA1, EMP3, RPL13, HADHB, ISYNA1, ETFA, LITAF, AP1M2, TMEM9B, PARD6B, ACOT7, ZFP36, PAFAH1B3, RBM48, SYNGR1, GMPR, CCT4, KRT81, SDR16C5, SLC39A7, EIF3F, CXCR4, PMM1, LDLR, WWTR1, ZFAND6, MTFR1L, CRIP2, AURKAIP1, ANO1, DERL1, AP2M1, NDUFA11, RPLP0, IFITM3, PTGES, PPIL1, ITGB8, MRPS11, STAT3, MLPH, RPL28, MRPS34, ZWINT, ATP6V0E2, MYLK, FOS, MRPL49, NXT1, ANXA9, RCN2, TMUB2, SKP1, DBNDD1, COPZ2, CHD7, HMGB1, COASY, CDH3, COTL1, COX5A, PKIB, TCN2, ENO1, DTNB, KRT18, ISG15, COL9A2, HNRNPH1, SELENOW, YBX1, YIPF5, APLP1, DECR1, PIGV, PPP1R1B, SUMO1, FAM50B, MRPS25, NFKBIA, RPS7, ATP6AP2, S100A16, COX7A2, SNRPE, TMEM115, OAZ2, GABARAPL2, GHITM, TGFBR3, AKAP1, PFN2, MVP, PSMB7, POR, BOP1, GUCD1, TINAGL1, ZNF331, NIPSNAP1, DDX49, PCOLCE, GCAT, RAB13, TTC3, MXRA7, H2BC12, TCTN1, GSN, DMKN, LLGL2, DGCR2, IMP4, UBE2I, SLC25A5, ANTKMT, TERF2IP, RHOA, CD24, CBX1, ANLN, MLF2, EHF, CD14, FBXL6, SPCS2, PHYH, MCM4, MAPK1IP1L, NME4, POLDIP2, EFR3A, GALK2, SMOC2, AZIN1, HSF1, JPH3, CNN3, RHNO1, RAMAC, GGCT, YIF1A, HINT1, PBK, PPP1CB, MIDEAS, RNF141, CORO1A, LAMP2, LSM7, DYNLL1, NME1, MTCH2, NIPAL3, CALM1, LONP1, SUPT5H, PSMC3, AQP3, SPCS1, PGM1, MIF4GD, H3-3B, DCTPP1, UBB, EPHB3, ANAPC16, DNAJC15, TRIB1, SUCLG2, MICOS10, PDIA4, TXLNA, METTL26, SAT2, GPX4, THEM6, CKB, S100A11, TMED9, FRZB, CALML5, RPS14, VTCN1, CYB561A3, AKR7A3, B4GAT1, PLD3, TBL1XR1, HSBP1, SRM, RAB11FIP1, PCLAF, ZCCHC17, GGNBP2, SRI, ARFGAP2, MDFI, REEP3, RPL32, MAN1B1, RND3, HIGD2A, HSPD1, RAD51B, PAIP2B, HSPA5, GPR12, ABCG1, RPS20, UBE2E3, COX4I1, PGAM1, ILF3, WASHC3, FTH1, GAL, PSMA7, SLC25A17, GATA3, FXYD6, DDX1, AURKA, PSMD2, TSNAX, EPPK1, ZFYVE21, ATP5MG, TPP1, PPP1R9A, ECRG4, SDHB, ATP6V0B, MPPE1, CTSC, UBE2T, TOP1MT, CALM2, ALDH7A1, FOLH1, SNAP29, ANKRD30A, SUSD6, MSN, TCTN3, PSME2, PARK7, ANXA1, UACA, MAPK9, EAPP, CCT8, FAM76A, TM2D3, ATP6V1G1, FBXO3, TMSB10, RAB4A, HDAC2, EIF2A, PER2, YWHAB, TMEM141, TIMMDC1, LAMC2, FBP1, RRM2, KLK7, ST14, CENPX, RPL7A, MYL12B, PIGK, CPM, STARD10, TM7SF3, H1-0, RAB7A, GDF5, NHERF2, TBC1D9B, APP, SOD3, DRG1, CREB3L2, NR1H3, PPP3CA, MOXD1, CLDN3, SOD1, PTMA, ANXA6, IGFBP2, PRR4, KRT7, PLEKHB1, NCK2, DEAF1, LAMB2, VPS35, NME2, EIF4EBP1, RIC8A, ELF3, PTDSS2, HIBADH, KLHL24, SELENOS, RPS2, MUC2, YARS1, CACYBP, CHMP5, LAMTOR1, SNX3, RPS9, CRAT, PHPT1, MRTO4, CDK2AP2, MKI67, MTERF1, C14orf119, SELENOH, GALNS, DAP, BNIP3L, CBX6, COL2A1, PSAP, CLIC1, MAGEA6, H2AZ1, CEACAM6, SDCCAG8, LRRC41, SQSTM1, SERP1, KLK10, ING4, INPP5K, NAPRT, MPC2, CYB5R3, ARL6IP5, UCP2, ALDH9A1, KLK6, PAPSS1, SELENOP, COL9A3, AQP5, COQ4, TPD52L1, SNRPB, SORBS2, GID8, ENOSF1, HTRA1, SNX1, REEP4, RRP7A, FXYD5, SCGB2A2, IFITM2, JPT2, P4HTM, ERP44, ATP1A1, GAL3ST4, MYL12A, TCF25, MBOAT7, MTCH1, UBE2S, SSR1, PRKDC, TSPAN3, ECM1, SERINC3, DUSP1, IRF1, PSMA5, CALCOCO1, CHPT1, GLRX5, UBL5, OSR2, HSPB1, SLU7, ATF3, SECISBP2L, UQCRH, RARS1, RGCC, B4GALT7, PALLD, CCDC74A, MCCC1, UBL4A, ARSA, SOX10, GPT, RPL10A, RPS12, ATRAID, IER5, RPL7, ITPA, PSMA4, PRCP, DEGS2, PABPC1, SMIM19, CRELD2, RNF13, NDUFB9, CAPN1, SLC38A1, PUF60, ANGPTL4, NFKBIZ, C11orf58, CNBP, MXD4, PIK3IP1, MESD, VPS28, CHCHD2, SLC52A2, EEF1D, FCGRT, TYMP, NDUFB10, SPRING1, PAFAH1B2, GRINA, CD9, CANX, CLPP, ALDOC, PITHD1, ALG12, SELENOM, PTK2, MIMS2, EGR2, SERF2, ATAD2, C3orf70, ABHD14B, PDZK1IP1, RPL35A, L3MBTL2, ZNG1E, WIPF2, SHANK2, RNF135, H4C3, UQCRQ, MRPL41, IFT57, KRT8, MAF1, ACP2, RNASE1, RTN3, SNF8, ID4, FN1, WWOX, RERG, SPHK1, MMP7, APLP2, ANKIB1, RPL6, MICU1, ZFP36L1, SERPINI1, CSDE1, MOSPD3, CPSF3, ARHGEF12, S100B, GPAA1, HSP90AB1, DNAJC4, SNAPC5, GSDMD, RPL13A, ACADM, CD320, LIMS1, SDF2, RPL17, RCAN3, ATP5PB, PNP, PFN1, SNU13, ROPN1, CTSZ, MRPL40, PRELP, NIT1, SMIM22, PLXDC2, BTG3, VAT1, ARPC1B, FSTL1, MARCKSL1, RAN, DNAJC3, UBXN4, TOM1, EXOSC4, CNP, RSRP1, SMS, TMEM134, CSTF2T, TPM2, ARF4, CD151, FABP7, PDE6B, SCRG1, HES4, RNF130, TMEM218, ATL2, RPL30, DMAC1, CAPS, KPNA2, RTL8A, DGLUCY, HSPA9, CALU, SMOC1, DR1, CTSD, HDHD5, PIGS, MELTF, PON2, MAL2, EXT2, UBE4A, RUNDC1, NCALD, PHF5A, KMT2E, FASN, C11orf71, ACTA2, SYNM, THADA, RPS6, CYP27A1, PRSS41, PLP2, ATXN10, APPBP2, MRFAP1, DDX41, PSIP1, CYC1, EID2, PSMD3, RBM42, ATP6V1D, ANPEP, SERTAD4, IFT27, PTPRF, TMEM219, CXCL2, MGAT4B, DCTN2, EDF1, NDUFB5, COL11A1, CSNK1G2, OSBPL1A, P4HA1, ANKRD54, MT-CO3, RCN1, RAC1, CA8, S100A7, TCTA, CKS1B, PSMG3, ERP29, KIAA1191, RNH1, MT-CO2, JPT1, NSD1, ACTL6A, RCAN1, MRPL4, CITED4, S100A1, PDLIM5, GFUS, NCSTN, GORASP2, KRT19, TCEAL2, TOB2, SPINT2, SLC39A10, C1R, MT-ND2, SLC3A2, CHLSN, STOM, RAB5C, DGCR6L, CCT6A, SCAND1, COMMD4, C1orf198, SPOP, HSP90AA1, CCNI, ELANE, CCNB2, SUN2, UCHL1, FASTKD4, TMEM238, RPL14, FBLN5, AZGP1, ACAN, CHMP4C, DNTTIP2, ERGIC1, TMSB4X, SHC4, NAT1, ZNF706, PKM, ICMT, ATP5F1D, SS18, PCTP, SEC62, SEC22B, FBXO22, OAZ1, LY6E, DGAT1, PSME3, MAGEA4, XBP1, AGBL5, RPL8, MAGEH1, PCNA, WIF1, C11orf68, AMZ2, XRCC6, NSD3, CHDH, TMEM106C, TSPAN13, ITM2C, LSR, CHCHD3, MAGEF1, CHMP2A, CRELD1, ANXA8, LARP1, SIAE, ADCY2, TEX264, MAP1LC3B, PRR13, ANKRD37, LAGE3, COPS5, MAGEA8, TPM1, MFGE8, CD47, SRARP, NET1, CCT2, NOLC1, PAXX, TMEM175, DNAJA1, EI24, AGO1, SEPTIN11, SNRPD2, ZNF672, CEBPB, AKR1C2, GAN, PCSK1N, DSC2, PCNP, ITGB1BP1, TMEM123, TUBA1C, SUSD2, TTC39A, PNPLA2, FBXO7, DDIT4, KRT23, ITGBL1, KLHDC3, TM4SF1, ANO10, ALKBH7, GABRP, DHCR7, COL11A2, TUBA1A, GDF15, NREP, TXN, SLC39A13, S100A14, ABRACL, APOD, EXTL1, TUBB4B, IGFBP7, SLC38A2, MYC, CNN2, NF2, LDOC1, COX6C, ELAPOR1, TTYH1, CKS2, LMAN2, IDH1, CAT, C6orf62, CHMP3, CDKN2A, UXS1, ST3GAL4, TBCD, CDH1, DPM2, POLR2G, C6orf89, TMEM254, MAGED1, SEZ6L2, RBBP4, RHPN1, OS9, SCOC, CXCL3, SCAPER, ZMAT5, PLK1, IFITM1, S100A2, MUC1, CYRIB, SLC26A2, ANAPC13, COPG1, TACSTD2, RPS19, MTAP, PMAIP1, ZNF511, NFIX, RPA2, YTHDF2, TSR2, SNX17, CHPF, TFG, RPSA, NDUFS7, SIRT2, CDK6, IVD, KCNK5, MGST3, MAGEA3, DCAKD, CFDP1, CCDC80, PUM3, SQLE, UBE2C, NR4A1, RDH11, REX1BD, SUGT1, KLK5, TASOR2, RBBP6, CHCHD7, SKIC8, ZNF217, NELFCD, PIAS1, ACSF3, ZW10, UROD, MUCL1, ETV6, COMT, MYCBP, CRIP1, SHISA2, ARGLU1, GSTO1, RPS19BP1, RPS8, EIF3CL, AGR2, CAPG, PRAME, TOLLIP, MRPL12, PMVK, RHOC, TMEM125, STAP2, RPS3A, GTF3C5, TSPAN17, SERPINA5, GBA1, BIK, RPS21, ROPN1B, AUP1, NDUFA1, TMEM50A, PTMS, MIA, DDR1, PIGT, LARGE2, H3-5, MAFB, HSPE1, MZT2A, FKBP9, GJA1, RPS27A, BHLHE40, SLC22A17, TNFRSF12A, CTSB, MED29, ATPAF1, HSPH1, ANXA7, EPS8L2, SIVA1, GPI, TINF2, SCFD1, ID2, CD59, CD276, NPW, NT5DC2, GSTK1, KLK11, ASAH1, EHD1, MRPL15, PPT1, TFF1, SLC35B2, HMGB2, ANXA8L1, MGP, AURKB, CHMP1A, SLC25A1, GNG7, SLPI, ADRM1, PSMD11, TSC22D1, MXRA8, HSP90B1, CD55, PRMT2, MRPL14, EID1, ASS1, CHI3L1, CLTB, APMAP, SYNGR2, ACTR10, ESR1, RPL36, TIMM13, SYT8, C8orf82, NT5DC3, TXNIP, UBA52, UBL7, SCAMP2, RPL35, MANF, C1orf35, IMPACT, ATP6V0E1, SDHAF3, LEFTY2, SDC2, P3H4, BTF3, PHF20L1, HAX1, EML2, CA2, RB1CC1, MYDGF, DHCR24, VPS25, BIRC5, DSG3, POTEE, LAS1L, RAB31, VDAC1, FAF2, SPATA20, CENPF, TPM4, RUVBL2, GLUD1, REXO2, CLPTM1L, ARMH4, CTBS, EIF3H, SNORC, LTBR, SGSH, CSTPP1, PDAP1, CYB561, COPS7A, ITIH5, MZB1, KRT16, ACADVL, ARRDC1, SRP14, EFEMP1, TPGS2, HLA-A, CLTA, LMCD1, EIF3L, TUBA1B, BST2, PHGDH, DSTN, UBLCP1, VCP, ELP2, NDUFAB1, CLDN10, TMED10, RDH10, AKAP9, NUDCD2, ELOB, C3, NFIB, FBLN2, TMEM214, RPL10, ACAD9, EEF1A1, SLC39A6, SERINC2, NAPA, CCN1, RGS10, TMED2, KANK4, SCRN3, UCKL1, ARF5, CAVIN1, NINJ1, TSC22D3, HNRNPA3, THNSL2, KLF6, CST3, TGFBI, LMAN2L, QKI, ACO2, LSM1, RRAGD, TMEM98, ELOVL1, SELENOT, POLR2F, VAPA, MRFAP1L1, FAHD2B, EGR1, LAMTOR5, MRPL13, BAG1, MOSPD1, VPS26A, SCP2, ZNF655, CALR, SCGB1D2, ANXA5, MAT2B, TNFRSF1A, PRPF31, RTL10, CADM1, CHRAC1, YWHAE, PLEKHJ1, GABPB2, PCBD1, ALDH6A1, ERRFI1, PYCARD, P4HB, GNPAT, COA5, HLA-C, MSLN, BID, KRT15, SRSF10, BCL11A, MEST, MAEA, TRIOBP, SSNA1, HSPA2, RPS11, RBM4B, SLC25A39, BCL2L13, NGRN, NBDY, SMARCB1, TRIM29, PDK3, TMEM80, PLBD1, TLK1, AGO2, SLC16A3, SLC39A4, RPS23, CXCL1, STOML1, LYPLA1, FUCA2, PPP2R1A, SART1, GDI2, PTX3, PCBP1, GM2A, ELF5, ZFTRAF1, ASCC2, DCAF11, RTL8C, CEACAM1, LRPAP1, FAM107A, PLPP5, PRPF6, SCPEP1, GART, DCXR, EPCAM, CSRP1, TECR, SEC11C, RBP1, TSPAN33, RPL9, COMMD7, TMEM14C, ACTR2, TMEM139, SNCA, TSPAN1, SELENOF, ATP5F1A, CFD, QSOX1, BMPR1B, LGALS3, GRN, VDAC3, ACOX2, DFFA, PAICS, ORMDL1, SCGB3A1, ERP27, CTBP1, AARD, MT-CYB, DDX6, MPST, FNDC4, SNRPG, HEXA, DNAJC7, NDRG2, CDK2AP1, LIMK2, PEPD, ZFAND2B, BET1, SYPL1, NR1H2, ORMDL3, PSMD13, TCEAL3, SRRM2, MORF4L1, MACROH2A1, GATAD1, VAMP8
Column: jci-134-164227-s199.xlsx-H3204_SS2-gene

Genes (1274): HMG20B, RPL31, AFAP1, CEP57, CIMAP1B, LGR4, CLDN3, MED19, CHI3L2, RAB11FIP1, SUMF2, ISG15, NEK7, CREB3L4, UQCRC1, CLIC3, ECHS1, IDH2, CRELD2, NDUFA5, NAV2, PDLIM7, PIGG, UBC, GFM1, SSBP2, PPP1R16A, RPL35A, CRYAB, MRFAP1, SEPHS2, NAA25, CACYBP, APH1A, RBM3, PUF60, PAICS, MRPL37, KMT2E, NPY1R, CDC50A, TSTD1, SRRM2, CGREF1, TTLL4, POLR2L, TMEM176A, PPP1CA, RBM48, MTO1, USB1, DLGAP4, CD81, CYC1, HNRNPA2B1, CAPN7, CDYL, SERF2, MZB1, LSM5, MAML2, RPSA, NXT2, MCL1, MPZL1, SIRT2, GLS, MFAP5, RASSF1, SLPI, RICTOR, PRDX2, ECI2, RAB5A, CDK5, RGS16, MAGED2, PSME4, ITGAV, RNASE1, AURKAIP1, RAB9A, COX7A2, RRM2, FOXQ1, RBMS1, DAP3, GUSB, FKBP10, RHBDL2, PPIG, LRP10, SERPINE2, REXO2, THBS1, ZNF511, CELF2, NDUFS2, ANXA9, NAA20, GNAI2, GPR157, MSLN, ELF3, NME4, CASP2, PMPCA, RBP1, WSB1, OSR2, CA2, UTP4, YJU2B, PPM1G, EFEMP1, PABPC1, AURKA, VPS39, RANBP1, ELP2, CD109, TGFBI, DDX41, TMEM129, ID4, CXADR, MMP7, DSG2, FNDC3B, DBI, RPS16, ATL2, SH3BGRL, KLHDC7B, TMED9, TNFAIP6, BOP1, MUC5B, TIMP1, CP, SF3A3, LAPTM4A, STMP1, CAPN2, NOCT, CXCL16, SLC17A5, JUN, CENPX, RPS15, TMEM123, RPL3, CDC50B, TUFM, SH3BP5, RPS20, NPDC1, RBFOX2, RRS1, IFRD1, TUBA1A, HSD17B10, MAP1B, NDRG3, ZFR, ARHGAP32, DSC3, RPL14, TMBIM1, ZG16B, FBP1, KRT5, TNNI2, HERPUD1, CALM1, GRINA, FKBP1A, IL17RB, POLD2, PTK2, NUCLEOLIN, MRPL48, VIM, KNSTRN, CCDC91, RALY, TMBIM6, RUNX1, HLA-E, NMRAL1, ZFAND5, HSF1, OTUB1, PFN2, COL12A1, TNFAIP2, WTAP, STARD10, PPP1R15A, IMPDH1, VAMP8, VAPA, FN1, RNF181, ASPH, MARCKSL1, PCBD1, PKP1, EFNA5, S100A7, PLEKHA5, NDUFB11, CD44, PPHLN1, NCK2, GJB3, FGFR4, SSR2, SDR16C5, GNPTAB, TFF1, NCAPH2, NR1H2, GPX4, NRP2, ATP1B1, STK25, MVP, STMN1, GNG12, TCF7L2, HACL2, HIPK3, CTNND1, GID8, NDUFB10, ATP2B4, KDSR, DUSP18, SLC33A1, RPL11, SUSD4, KAT6A, KRT18, HM13, AP1G2, MAPRE1, ANXA5, RAB31, TFAP2C, RIF1, PHB1, KRT15, MAP4K5, ECM1, DFFA, SERINC1, GEM, MTHFD2, DHX36, TBCA, KRT7, CLPTM1, SPDEF, GET1, RPL34, HAPLN1, MGP, EIF2S2, SDCBP2, TRIOBP, SCAF11, PHB2, PBK, FNBP1L, LRRFIP2, PLAUR, NUDC, CYP24A1, TSPYL2, PRXL2A, CNBP, BMPR1B, SENP6, CCT7, ARPC3, SUSD2, CCN3, BTF3, ACAA1, ANKRD30A, MLPH, ANAPC11, RNF168, STRAP, IFITM2, PCDHB8, CTSZ, MTUS1, CALML5, BRI3, ANKH, CCND3, PSMC5, CDV3, MUCL1, POLR2H, EEF1B2, RFC2, MARCHF3, ITGB5, MRPS18B, ASS1, DPM2, BAIAP2, C5orf24, NICOL1, PLAAT3, PCDHB16, CYB5A, PLP2, ATP6V0B, NCOA6, REX1BD, KLK7, MAF1, NNT, PGRMC1, CDC5L, EMP2, NT5DC2, ISYNA1, H3-3A, SAP30BP, FZD6, PIM1, KIF5B, TMEM45A, NDUFB8, JPT1, SERPINB5, PYCR1, LMBRD1, FSTL1, NPC1, ANO1, RTF2, BRD3, ZC3HAV1, ZKSCAN1, MRPS15, NME1, PLPP2, TUBB4B, CORO1C, TM4SF18, PAIP1, ATP6AP1, RPS7, TMX2, FKBP4, SNORC, AQP3, RPS27A, C3, YIPF6, CLMN, SMIM22, NAXE, CASP14, BAZ1B, ZFP36L1, SPG7, GABARAPL1, B2M, TSC22D3, NCK1, KLHL42, TAGLN, PSMB5, PLPP5, TCEA3, NTHL1, SHARPIN, OTULIN, NUCKS1, SRARP, FHL2, SLC25A37, FDPS, SCGB3A1, DGAT1, CD14, PFKP, CFD, SLC39A14, ARPC5L, MDH2, ARPC5, SDC2, ERO1A, ABHD2, UPP1, EXPH5, CHRAC1, CSNK2A1, PEG10, SYT8, CXXC5, XBP1, REEP6, DRG1, SOCS3, ATP6V1G1, TMEM175, SPR, CENPF, FASTK, NDUFB9, CAPS, FZD7, RPL29, PRKCI, POLR3K, KMT2C, ANKRD33B, ENY2, MYBPC1, EIF4G1, IGFBP7, MBNL1, NFS1, SNRNP25, RPL41, SDC4, ZNF24, MRPL55, ZBED4, PKIB, MRPS23, TRPC4AP, RAF1, RPS4X, ATP6V0A4, PLAU, ACBD6, CREG1, IRAK1, GNB1, EMC7, IGFBP2, SNCA, LRRN1, HSPE1, TMBIM4, GSTK1, USP16, PRRG4, ATP1A1, CYP27A1, LRRC58, RIPK2, IFI6, FTH1, TUBA1B, MRFAP1L1, SLC39A11, EGFL7, DIPK2A, ANXA1, CLU, TRAM1, JUNB, C9orf78, PLEKHF1, VPS29, COL1A2, ADGRG1, EFHD1, DSTN, EMP3, CTSL, ATAD3A, TMEM205, CUX1, DDX5, EXOC5, NR2F6, NASP, SLC5A6, TBC1D14, LAMP2, IRS2, ADD1, TXN, CDKN3, EBP, PCMT1, GSTM3, C8orf33, TIPRL, RTN3, HLA-B, EIF2A, ATP6V1F, DECR1, SMARCA4, PTGES2, B3GNT9, TBK1, M6PR, RARRES1, ACTN4, PEBP1, LTAP1, KRT6B, ELANE, ICE1, RNF19A, NFE2L2, PYDC1, ETV6, BGN, RANGAP1, OSBPL5, VDAC3, RTL8A, HSPD1, DDX39A, GAK, DCBLD1, DCTPP1, PHF3, PLEKHJ1, NFIX, EHF, STAC2, DLX5, MFAP2, RAB5IF, SPIRE1, MIA3, NCCRP1, SHMT2, PHC3, DSP, SLC6A11, ATP5F1E, LOXL2, ZNF460, MIF, PLSCR1, APOD, CRBN, CLDN10, PAXX, PPME1, NDUFS4, PHAF1, TOMM34, CRIP1, PMVK, COX6C, DDAH2, PRLR, NUDT16L1, SDHC, THAP2, BAMBI, PYCARD, ELOB, HGH1, DYNLRB1, AGR3, H2AZ1, RCC1, STOM, ACOX2, ALDH2, SLC52A2, CHCHD7, SLC7A8, CSTB, RHEB, RBM17, AREG, SH3BP2, RPS3A, LCP1, VPS26A, KRT81, NET1, SIL1, IGFBP3, SAMD4A, MAP2K1, OAZ1, YIPF4, AHSA1, WDR45B, PYGB, SMAP1, MAP3K2, PPP1R13L, SLC25A29, TMEM43, CYBA, IRF2BP2, FRZB, ANTKMT, BSPRY, RPS15A, LPIN1, DUT, SVIP, TRPS1, ERRFI1, KLF5, TRIM29, RNASEH2C, ITGB4, SLC33A2, CDKN2A, FBXL6, ELP4, RNF13, DAPK2, EPS8, GTF2A2, NSFL1C, TMEM176B, TIMM23, CD2BP2, IL32, RBBP7, UBA52, COMMD5, OSBPL1A, ZDHHC21, RPS9, COL6A1, AAR2, ZDHHC16, SARAF, HTT, RAD21, TUG1, LGALS3BP, CD63, GABRE, MIA, MAPK1IP1L, CRACR2B, ZCRB1, MRPS24, FHL3, TNIP2, CMTM6, PSMF1, P4HA1, RNF4, MRPL57, CD59, LGALS3, CWC15, MZT2B, TMEM106B, CDKN1B, ATP6V0E2, EPAS1, TSKU, ACTB, AP1M2, PELO, MCRIP2, MINDY2, MCM3, CCT6A, GLO1, FEN1, NR2C2, ARL14EP, TRPM2, SRP14, CCND1, WIPI1, SIGMAR1, RPL22, CXCL3, S100A6, OPTN, PIGU, DDR2, KRT6A, TAOK1, KDM5A, SSNA1, CORO1A, PTMA, CNPY3, FDCSP, KRT14, DPYSL2, ARF1, ATP6V0D2, C8orf82, STOML2, BLVRA, RPS12, SLC3A2, SELENOH, HLA-C, DST, SLC20A1, SURF1, WDR45, ST3GAL4, MZT2A, DYNC2I2, TBL1XR1, TIMM17A, PSMD2, CSNK1A1, ROPN1B, RPS5, RPS24, MED13L, KIF22, PLA2R1, GTF3A, BST2, COA1, ODR4, LIN7C, IL34, CFAP251, A2M, KIAA2013, GPRC5A, CTSC, PLBD1, GIPC1, SMIM13, TCEAL4, PER3, MRPS35, OSGIN2, XRN2, DHX29, COL9A3, EN1, TTN, ARL6IP1, ERP29, BHLHE41, SUSD6, DDX17, STX6, NECTIN2, MRPS34, MT-CO3, FSTL3, TALDO1, MAP3K1, PCDHB7, MT-ND4, GATA3, GPC3, PSMA7, ARL4C, RPL36A, FST, ERP27, ACTG2, RPS27L, TIMM13, TMPRSS2, MAGEA8, RAD51B, HINT1, RPP25, GLIPR1, METTL5, TMEM141, LAMTOR2, KCNMB4, DNAJC5, RCN1, NME2, KRT16, ANPEP, SOX11, BBLN, EXOSC4, SLC39A6, THRAP3, EPPK1, HEBP2, LIMS1, UCHL1, GABRP, IRF1, PTBP3, EID1, PRKAR1A, NPR3, FOSB, ITCH, TFCP2L1, IFIH1, CAP1, MAGEA3, SEC62, AHNAK2, IL1R1, PLXDC2, DSC2, RSF1, HAGH, HLA-A, NUP93, RABL2B, PPP4C, TTC17, BTG1, HNRNPA1, ST6GALNAC4, SLC6A14, CKB, BHLHE40, PANK3, LDHB, FBXO3, RRP7A, YWHAB, MYO6, VEGFA, AUP1, SSR1, C1orf116, CEBPB, GFOD2, HSD17B12, ALG3, SELENOW, HMGN1, TMEM38B, RPS14, FBLN5, RCAN1, ING4, TPI1, GOLGA7, SFT2D2, GPS1, ARRDC3, MBOAT2, COPRS, REPIN1, PGK1, PDK3, PHGDH, SDHD, NHERF1, MGST1, COQ4, RPL35, EHD1, EIF5A, NQO2, TMEM243, MDFI, NHP2, CCNB1, RNF150, PDIA4, TBC1D5, AKR7A2, TJP3, RPL36, PGAM1, IFT46, KLHDC3, SH3GL1, GAS6, IMPA2, ZDHHC9, BCAP31, CHD2, PAIP2, PPFIA1, SYPL1, ARL13B, MR1, DNTTIP2, NIBAN1, LMO4, KLF10, ITPR1, CSRP1, FAM50A, S100P, HAGHL, SNAPIN, PAWR, NADK2, RORA, CPNE1, TSPAN1, DNAJC3, C5orf46, TRUB2, DDIT4, MRPL21, CAPG, NELFA, SLC52A3, ITGB8, B4GALT3, RPL8, CPSF1, RHPN1, CYB5R3, CLDN7, CAV2, MYADM, FOS, PROS1, MTSS1, MUC2, SLC35B1, ELN, GTF2B, GDF15, BTG3, ATL3, UCK2, ZNF462, FAM114A1, CDKN2B, SFRP1, GSTP1, ADM, SCRG1, IDH3G, SCD, RIN2, NDUFA8, FDFT1, GK5, HADH, GTF3C6, WDR1, ARF5, PCDHB6, FTL, MATN2, CAPRIN1, SLBP, ABI1, FUCA2, CMTM7, JTB, HSPB8, MAEA, TAF7, NDUFB2, DR1, NOTCH2, SMIM19, BNIP3, TTC39A, EIF3H, TNNT1, USP22, PHF20, ARL16, SRA1, TYMP, CHCHD2, TUBG1, RBCK1, TSPYL1, EEF1D, DSG3, DMKN, CPQ, RPL32, SRPRB, FCGRT, GCC2, PSMA1, DSG1, S100A2, TPM3, KMT5B, SLC39A4, ENDOD1, MAD2L1, CBFA2T2, TACC3, TSR2, MID2, EGFR, ARRDC1, RPS6, ITGA2, DUSP1, SLC16A3, MYEOV, ANXA3, PSMD4, RAB6A, MUC1, DNAJB1, SSPN, SF3B6, SPTBN1, FBXO7, RPL21, FLAD1, TFF3, YTHDF2, LAS1L, RAB34, RNF141, ANGPTL4, COTL1, PXDC1, WFDC2, RHOC, RAB13, NANS, APOE, MTHFD1, COL6A2, KLF7, LYRM4, MPC1, NAPRT, BIRC3, MYOF, ACTN1, ID2, NFKBIA, SORT1, RDH10, EMC4, EDF1, CHPT1, MT-ND5, SSU72, ATF3, ALDOA, PTX3, AZGP1, SCAND1, MT-CYB, RPL28, BCKDK, LMAN2, UCP2, ARL8B, RET, ACTA1, PTPRF, FBLN1, LSM4, SKA2, RBM8A, PEPD, GPAA1, TTYH1, TMEM214, CD164, PSMC2, SSBP1, DOCK7, PRKDC, HSPA2, TMSB4X, LETM1, PHF20L1, ATP5PB, BEX3, STAT1, CCT3, KLK5, TSPAN4, SHB, VKORC1, SFRP2, GXYLT2, YPEL3, CDK6, ATP1B3, JAG1, CTBP1, PSMD3, KLF3, CDK14, QPRT, RPL7A, DEPP1, EIF4E2, ZNF721, GADD45A, TMEM230, CHMP2B, SETD5, SERPINI1, MUC16, EIF4A3, PRDX5, ANXA2, UBR2, ST8SIA6, COL11A2, HMGCS1, PAM, NR1D2, R3HDM4, SLC25A39, AP3S1, SLC75A1, KIAA1217, GHITM, OXCT1, SLC35F2, RTL8C, ZNF706, GRB2, MYC, CTSH, EMB, KLK6, LAGE3, GVQW3, HLA-G, TEX264, RPS2, TMEM106C, SGCE, CACUL1, NOP53, YBX3, CRABP1, SS18, RYK, MACROH2A1, TMED10, FAM110B, TRIM2, SKP1, BNIP2, IRF6, AIF1L, GPX1, RNPEP, RSU1, RASD2, STAT3, ROMO1, EIF3E, UBASH3B, PSMB8, TRAPPC4, AGR2, COXFA4, CXCR4, MAP2K3, SLC2A1, NFIB, SMARCD2, ANP32E, ANXA8L1, SOX9, RPL10A, GUK1, COMP, SNRPA1, SQSTM1, SOD2, VPS28, ZNF791, TAP1, SET, BACE2, IQGAP1, GAMT, EFR3A, PSMA6, FLNB, ZNF574, ZNF621, PMEPA1, SENP5, GBE1, EIF6, CELF1, BUD23, LAMB3, PFKL, CDC42EP4, RERG, ZNF121, HNRNPA0, PIK3R1, CEACAM6, COQ2, CYB5R1, OGFRL1, TIMM17B, ALDH5A1, TMSB10, NUPR1, COXFA4L2, NIPBL, ASL, SPHK1, MT1X, NR4A1, VGLL4, SNX9, AURKB, LY6D, EMP1, EIF3F, NCBP2, AKR7A3, NONO, CRAT, HSP90AB1, MIA2, GJA1, NFE2L3, PKP2, MRPL41, SLC35F6, GFUS, CEBPD, RBM39, STUB1, DEGS2, DHCR7, GOPC, ALDH3B2, SYNE4, CCN2, PLS3, LSR, TP53I11, AHNAK, TUSC1, FAHD1, PLAAT4, C6orf62, SLC25A11, ITGA6, RTN4, ITM2C, CENPC, S100A14, NDUFA13, FIP1L1, KRT17, CD9, ODC1, PHYH, TBC1D20, ZFP36, TMEM59, CAPN1, SELENBP1
Column: jci-134-164227-s199.xlsx-H4272_SS2-gene

Paper: PMC11364385 (part 7 of 11)
